Paper: PMC8013980
Source: Rummagene, which extracts columns of genes from supplementary tables. Genes are given as human symbols even where the study used another organism, and not in the table's order.

Column: fonc-11-596861.nxml--Upregulation
Caption: highest fold change after LMTK2 KD in CBFE41o- cells treated with vehicle or TGF-β1 (**Table 1**)  List of the genes most affected by LMTK2 KD in CFBE41o- cells treated with TGF-β1 or vehicle controlGeneAL358113.1TOR1BLMTK2CHCHD1CREG1MMP9
Genes (7): ERVMER34-1 S1PR1 GPAT3 TTPAL TGM2 OLR1 CDK6

Column: fonc-11-596861.nxml--Unnamed_3
Genes (5): CREG1 LMTK2 MMP9 TOR1B CHCHD1
